Paper: PMC6682753
Gene lists read by software from the paper's tables and supplementary files (Rummagene). Names were converted to human gene symbols, whatever the organism studied; row order is not kept.

Column: Table_3.DOCX-0-HL_B_HL_P_3
Caption: genes including cox2, nad3, and nad4. Only nad4L used TAG as the termination codon (**Supplementary Table S3**)  Comparison of the mitochondrial gene position and arrangement in the bisexual and parthenogenetic population of Haemaphysalis longicornis  Click here for additional data file
Genes (13): TSHZ1, MPG, TGM2, GLS, TBX1, ITGA2B, FBN2, PCYT1A, GCA, ATM, AGA, GAA, CGA
